Paper: PMC8718767
Source: Rummagene, which extracts columns of genes from supplementary tables. Genes are given as human symbols even where the study used another organism, and not in the table's order.

Column: Table4.xlsx-Sheet1-id; Table9.XLSX-Sheet1-id
Caption: Click here for additional data file
Genes (2279): AADAT ABCA12 ABCA3 ABCA8 ABCB5 ABCC12 ABCC4 ABCC8 ACADS ACADSB ACAN ACBD7 ACKR5 ACP4 ACSBG2 ACSL1 ACSL4 ACSL6 ACSM3 ACTG2 ACTL8 ACTN2 ADAM11 ADAM21 ADAM22 ADAM23 ADAMTS13 ADAMTS16 ADAMTS18 ADAMTS20 ADCY8 ADGRA1 ADGRB2 ADGRB3 ADGRE1 ADGRE3 ADGRG2 ADGRG4 ADGRG5 ADGRG7 ADGRL1 ADH1A ADH1B ADH1C ADH4 ADIG ADIPOQ ADM2 ADRA1A ADRA1B ADRA1D ADRA2B ADRA2C AFF2 AFM AGBL4 AGR2 AGTR1 AGXT2 AHSP AJM1 AK8 AKAP14 AKNAD1 AKR1B10 AKR1B15 AKR1C3 AKR1D1 ALAS2 ALB ALDH3A1 ALDH8A1 ALDOB ALKAL1 ALOX15 ALPI ALPK3 ALPL ALX3 ALX4 AMBN AMHR2 AMPD1 ANGPTL6 ANGPTL7 ANKFN1 ANKRD1 ANKRD2 ANKRD29 ANKRD30A ANKRD33 ANKRD45 ANKRD55 ANKRD65 ANKRD7 ANKS1B ANLN ANO2 ANO4 ANXA10 ANXA8 AOC1 AP1M2 APCDD1 APLN APLP1 APOBEC3A APOBEC3B APOF AQP10 AQP6 AQP8 ARFGEF3 ARHGAP10 ARHGAP11A ARHGEF37 ARHGEF39 ARID3A ARK2C ARMH2 ARX ASB11 ASB15 ASB16 ASCL1 ASF1B ASIC1 ASIC3 ASIC5 ASNS ASPA ASPDH ASPG ASPHD1 ASPM ASPNAT ATF3 ATP13A4 ATP13A5 ATP1A2 ATP1A4 ATP6V0D2 ATP6V1B1 ATP8A2 AURKA AURKB AVPR1A AVPR2 AXDND1 AXIN2 AZU1 B3GALT1 B3GALT5 B3GNT3 B3GNT5 B4GALNT1 B4GALNT2 B4GALNT4 BAIAP2L2 BANF2 BBOX1 BCAN BCAS1 BCAS4 BCHE BCL9 BCO2 BDKRB1 BDKRB2 BEND2 BEND4 BEND6 BEST4 BEX1 BEX2 BFSP2 BHLHA9 BICDL1 BIK BIRC5 BLK BLM BMP10 BMP3 BMP4 BMP5 BMP7 BMP8B BMPER BMPR1B BOP1 BPIFA2 BPIFB2 BPIFB4 BRINP2 BRINP3 BRS3 BRSK1 BRSK2 BSND BTNL3 BTNL8 BUB1 BUB1B C12orf56 C12orf75 C14orf180 C19orf67 C19orf81 C1QL1 C1QL4 C1QTNF3 C1R C1RL C20orf144 C20orf204 C21orf58 C21orf91 C2CD4D C3orf85 C4orf54 C5orf34 C5orf46 C5orf52 C5orf58 C6 C7 C8A C9 C9orf57 CA10 CA12 CA4 CA8 CABP1 CABYR CACNA1B CACNA1E CACNA1G CACNA1S CACNA2D3 CACNB4 CACNG1 CACNG4 CACNG7 CALCA CALML3 CALN1 CALY CAMK2A CAMK2N2 CAMK4 CAMKV CAMP CAP2 CAPN11 CAPN9 CARD18 CARMIL3 CARNS1 CASKIN1 CASR CASTOR2 CBFA2T3 CBLN1 CBLN2 CBR3 CBX2 CBY2 CCBE1 CCDC163 CCDC170 CCDC185 CCDC187 CCDC196 CCDC28B CCDC34 CCDC78 CCDC80 CCDC85A CCK CCL14 CCL2 CCL23 CCL25 CCL26 CCL3 CCL4 CCL4L2 CCN1 CCNA2 CCNB1 CCNB2 CCNE1 CCNE2 CCNF CCNO CCR1 CCR3 CD109 CD163 CD164L2 CD177 CD1D CD200 CD226 CD24 CD244 CD300E CD34 CD4 CD5L CD69 CDC20 CDC20B CDC25A CDC25C CDC45 CDC6 CDC7 CDCA2 CDCA3 CDCA5 CDCA7 CDCA8 CDH11 CDH13 CDH15 CDH16 CDH17 CDH18 CDH19 CDH22 CDH24 CDH8 CDH9 CDHR2 CDK1 CDKL2 CDKL4 CDKN2A CDKN2C CDKN3 CDS1 CDT1 CDX1 CDX2 CEACAM20 CEACAM3 CEACAM6 CEACAM8 CEL CELA1 CELA3A CELA3B CELF3 CELF5 CELSR3 CEMIP CEND1 CENPA CENPE CENPF CENPH CENPI CENPK CENPL CENPM CENPO CENPU CENPW CEP131 CEP55 CERS1 CETP CFAP61 CFAP74 CFHR3 CFP CGREF1 CHAF1B CHEK1 CHGA CHGB CHI3L1 CHML CHP2 CHRM2 CHRNA3 CHRNA5 CHRNB2 CHRNB4 CHRND CHST4 CHST6 CHST8 CIB2 CIB3 CIMAP1C CIP2A CITED1 CKAP2L CKB CKMT1A CKMT1B CKMT2 CLC CLCN1 CLCNKA CLCNKB CLDN10 CLDN15 CLDN18 CLDN19 CLDN4 CLEC12A CLEC12B CLEC1B CLEC2L CLEC4C CLEC4D CLEC4G CLEC4M CLIC5 CLIP2 CLPSL2 CLSPN CLTRN CLUL1 CLVS1 CMKLR2 CMTM5 CNDP1 CNFN CNGB3 CNNM1 CNR1 CNTNAP3B CNTNAP4 CNTNAP5 COCH COL11A1 COL15A1 COL1A1 COL20A1 COL22A1 COL24A1 COL25A1 COL2A1 COL4A1 COL4A2 COL4A5 COL6A6 COL7A1 COL8A1 COL9A1 COLEC10 COLEC12 COMP CORIN COX4I2 COX7B2 COXFA4L2 COXFA4L3 CPA2 CPA5 CPA6 CPE CPEB3 CPED1 CPLX1 CPLX2 CPNE6 CPNE7 CPXM1 CR1 CR1L CREB3L1 CREG2 CRHBP CRHR2 CRIP3 CRIPTO CRIPTO3 CRISP2 CRLF1 CRLF2 CROCC2 CRYAB CRYBA2 CRYBG2 CSAG1 CSF3 CSF3R CSMD1 CSMD2 CSMD3 CSPG4 CSPG5 CSRNP1 CST1 CST2 CTAG2 CTHRC1 CTNNA2 CTNNA3 CTNND2 CTSV CTXN1 CXCL12 CXCL14 CXCL17 CXCL2 CXCR1 CXCR2 CXCR5 CYP17A1 CYP19A1 CYP1A2 CYP26A1 CYP27C1 CYP2B6 CYP2C19 CYP2C8 CYP2C9 CYP2F1 CYP2W1 CYP39A1 CYP3A4 CYP3A43 CYP4A11 CYP4A22 CYP7A1 CYS1 DACH1 DACH2 DAND5 DBH DBN1 DBNDD1 DCAF4L1 DCAF4L2 DCAF5 DCAF8L1 DCAF8L2 DCC DCDC2 DCLK3 DCN DCST1 DCST2 DCX DDX53 DEFA3 DEFA4 DEFB132 DEPDC1 DEPDC1B DERL3 DES DGKI DHDH DHODH DHRS2 DHRS7C DIAPH3 DIO2 DIPK2B DIRAS1 DIRAS2 DIRAS3 DISP2 DKK1 DKK2 DKK3 DKK4 DKKL1 DLG5 DLGAP5 DLK2 DLL3 DLX1 DLX2 DLX3 DLX4 DLX5 DLX6 DMBX1 DMC1 DMP1 DNAH11 DNAH12 DNAH3 DNAH8 DNAJC12 DNAJC5G DNAJC6 DNASE1L2 DNASE1L3 DNER DNM3 DNTT DOCK3 DPEP1 DPEP3 DPF1 DPF3 DPP6 DPPA4 DPT DPYSL4 DPYSL5 DQX1 DRC1 DRC10 DRGX DRP2 DSCAM DSCC1 DSE DSG3 DTL DTNA DUOX1 DUOX2 DUOXA2 DUSP15 DUSP5 DUSP6 DUSP9 DYDC1 DYDC2 DYNC1I1 DYNLT5 E2F1 E2F2 E2F7 E2F8 EBF1 EBF2 EBF3 ECEL1 ECM1 ECT2 EDARADD EDIL3 EEF1A2 EFHC2 EFNA3 EFNA4 EFNB3 EGF EGFL6 EGLN3 EGR1 EGR2 EGR3 EHD3 EHF ELAPOR1 ELAVL2 ELAVL3 ELFN2 ELOVL3 EME1 EML6 EMX1 EN1 EN2 ENAH ENO3 ENOX1 ENTREP3 EPB41L4B EPCAM EPCIP EPHA10 EPHA2 EPHA7 EPHB1 EPHB2 EPHX4 EPPK1 EPS8L3 ERBB4 ERC2 ERCC6L ERFE ERICH4 ERICH5 ERN2 ERVFRD-1 ERVMER34-1 ERVV-2 ESCO2 ESM1 ESR1 ESYT3 ETS2 ETV4 EVX1 EXO1 EXTL1 EYA1 EYA2 EYA4 EZH2 EZHIP F2RL3 F9 FABP4 FABP6 FAM111B FAM131C FAM133A FAM13A FAM162B FAM163B FAM171A2 FAM178B FAM180A FAM222A FAM24B FAM3B FAM78B FAM81A FANCB FANCD2 FANCE FANCI FAP FATE1 FBLL1 FBN3 FBP1 FBXL16 FBXL18 FBXO32 FBXO43 FBXO47 FBXW10 FBXW10B FCAR FCGBP FCGR2B FCGR3B FCN2 FCN3 FDCSP FER1L5 FER1L6 FERMT1 FEZF1 FFAR2 FFAR3 FGB FGF10 FGF13 FGF19 FGF22 FGF23 FHAD1 FHDC1 FIBCD1 FIGNL2 FITM1 FLNC FLVCR1 FNDC10 FOLR1 FOLR3 FOS FOSB FOXD2 FOXD3 FOXE3 FOXF2 FOXH1 FOXI2 FOXJ1 FOXM1 FOXN4 FOXO1 FOXO6 FOXS1 FPR1 FPR2 FREM2 FRMD3 FRMPD2 FRMPD4 FRRS1L FSTL4 FSTL5 FTCD FUT2 FXYD1 FZD10 G6PD GABBR2 GABRA2 GABRA3 GABRA4 GABRA5 GABRD GABRE GABRG2 GABRG3 GABRP GABRQ GABRR1 GABRR3 GAD1 GADD45B GADD45G GADL1 GAGE2A GAL GAL3ST1 GALR3 GAP43 GAREM2 GAS1 GASK1A GBA3 GBX2 GCM1 GCNT3 GDF10 GDF2 GDF3 GDF5 GFY GGN GHR GHRHR GINS1 GINS2 GINS4 GJA10 GJA5 GJC1 GLB1L3 GLDN GLI4 GLP1R GLP2R GLUL GLYAT GLYATL1 GLYATL1B GMNN GNA14 GNAL GNAO1 GNAT1 GNAZ GNG4 GNGT1 GOLGA7B GP2 GP5 GPAA1 GPC2 GPC3 GPD1 GPHRB GPM6A GPR15 GPR150 GPR158 GPR19 GPR27 GPR35 GPR83 GPR87 GPR88 GPRIN1 GPSM1 GPSM2 GRAMD1A GRAMD1B GRAMD1C GREB1 GRHL2 GRIK4 GRIN1 GRIN2A GRIN2B GRM4 GRM5 GRM8 GRP GRPR GSC GSDMC GSTZ1 GTSE1 GTSF1 GUCY2C GUCY2D GULP1 GYS2 H1-2 H1-5 H1-7 H2AC1 H2AC11 H2AC13 H2AC14 H2AC16 H2AC17 H2AC25 H2AC7 H2BC11 H2BC13 H2BC17 H2BC18 H2BC26 H2BC9 H3C10 H3C12 H3C13 H3C4 H3C6 H3C8 H4C12 H4C14 H4C4 H4C5 H4C8 HAGHL HAMP HAND2 HAO2 HAPLN1 HAS2 HASPIN HAVCR1 HBA1 HBA2 HBB HBD HBE1 HBM HCN2 HDAC11 HDGFL1 HELLS HERC5 HES2 HES5 HGF HHIP HHIPL2 HIGD1B HJURP HK2 HK3 HMGA1 HMGA2 HMGCLL1 HMMR HMOX1 HOGA1 HOXA10 HOXA11 HOXA13 HOXA3 HOXA6 HOXA7 HOXA9 HOXB13 HOXB7 HOXB8 HOXB9 HOXC6 HOXC8 HOXC9 HOXD1 HOXD10 HOXD13 HOXD3 HOXD4 HOXD8 HOXD9 HP HPCA HPDL HPS5 HPSE2 HRCT1 HROB HS3ST3A1 HS3ST4 HS6ST2 HSD17B13 HSF2BP HSPB1 HSPB3 HSPB8 HTR1B HTR1D HTR1F HTR3A HTR4 IBSP ICAM5 ID1 ID2 IDO2 IFI44L IFNL1 IGDCC3 IGDCC4 IGF2BP1 IGF2BP2 IGF2BP3 IGFALS IGFBP3 IGLON5 IGSF3 IL10 IL13RA2 IL17B IL17D IL1B IL1RAP IL1RAPL2 IL1RN IL31 IL31RA IL33 IL33R IL37 IL40 IL6 IL7R ILDR2 INAVA INHA INKA1 INMT INPP5J INS-IGF2 INSC INSRR INSYN2B IQGAP3 IRF4 IRF8 IRX3 IRX6 ISL2 ISX ITGA2 ITGA6 ITGA9 ITGAD ITGB1 ITLN1 ITPKA JAG2 JAKMIP3 JCAD JCHAIN JRK JUNB KANK4 KASH5 KAZN KBTBD11 KCNA3 KCNC1 KCNC2 KCNE1 KCNE5 KCNF1 KCNG1 KCNG3 KCNH2 KCNH4 KCNH5 KCNH6 KCNIP3 KCNJ10 KCNJ11 KCNJ13 KCNJ16 KCNJ4 KCNJ5 KCNJ6 KCNJ9 KCNK12 KCNK17 KCNK9 KCNN1 KCNN2 KCNN3 KCNQ3 KCNU1 KCP KCTD17 KDM8 KIAA1549 KIAA1614 KIF11 KIF14 KIF15 KIF18A KIF18B KIF19 KIF1A KIF20A KIF21B KIF23 KIF24 KIF26B KIF2C KIF4A KIF5A KIFC1 KIFC2 KIR2DL1 KIR3DL1 KIR3DL2 KIRREL2 KISS1 KISS1R KLHDC8A KLHL30 KLHL34 KLHL35 KLHL38 KLK11 KLK13 KLK2 KLK4 KLRF1 KMO KNTC1 KPNA7 KREMEN2 KRT12 KRT14 KRT16 KRT20 KRT23 KRT4 KRT5 KRT6A KRT6B KRT6C KRT86 KRTAP1-1 KRTAP10-4 KRTAP5-1 KRTAP5-5 KRTAP5-6 KRTAP5-7 L1CAM LAIR2 LAMA3 LAMA4 LAMB4 LAMC1 LAPTM4B LCAT LCN2 LDLRAD1 LEF1 LENEP LGALS9C LGI3 LGR5 LHFPL4 LHX2 LHX3 LHX4 LHX9 LIFR LILRA1 LILRA2 LILRA5 LILRB5 LIN28B LINGO1 LIPJ LIPN LIX1 LKAAEAR1 LMTK1 LMTK3 LOC102723475 LOXHD1 LOXL2 LPA LPAR4 LPL LRAT LRFN2 LRRC1 LRRC10B LRRC19 LRRC26 LRRC36 LRRC3B LRRC4 LRRC4C LRRC52 LRRC55 LRRN1 LRRN2 LRRN3 LRRN4 LTK LUZP4 LVRN LY6H LYG2 LYPD1 LYPD2 LYPD8 LYVE1 LYZ LYZL2 LZTS1 MACIR MAD2L1 MAEL MAFA MAG MAGEA1 MAGEA11 MAGEA12 MAGEA3 MAGEA6 MAGEA8 MAGEB1 MAGEB16 MAGEB17 MAGEB2 MAGEB6 MAGEC1 MAGEC2 MALL MAMSTR MAP2 MAP7D2 MAPK12 MAPK8IP2 MAPT MARCO MAT1A MATN3 MBL2 MCAM MCC MCCD1 MCF2L2 MCHR1 MCIDAS MCM10 MCM2 MCM6 MDFI MDGA2 MDK MEGF10 MELK MEP1A MEP1B MEPE MESP1 MESP2 MEX3A MFAP3L MFAP4 MFSD2A MFSD6L MGAT3 MIOX MIP MISP MKI67 MKRN3 MMP11 MMP12 MMP17 MMP24 MMP27 MMP3 MMP8 MMP9 MN1 MND1 MNS1 MNX1 MOGAT2 MPC1 MPPED2 MPZ MRAP2 MRO MS4A1 MS4A10 MS4A3 MS4A6A MS4A7 MSC MSH4 MSH5 MSI1 MST1R MSTO1 MSX1 MT1A MT1B MT1E MT1F MT1G MT1H MT1HL1 MT1M MT1X MT2A MT3 MTBP MTCL2 MTFR2 MTHFD2L MTMR11 MUC13 MUC15 MUC5B MUCL3 MXD3 MYADML2 MYBL2 MYBPC1 MYBPHL MYCN MYEF2 MYH1 MYH13 MYH2 MYH4 MYH6 MYMX MYO18B MYO1A MYO3A MYOM2 MYOT MYT1 N4BP2L1 N4BP3 NAA11 NALF2 NANOGP8 NANOS1 NAT2 NAV3 NBL1 NCAM2 NCAPG NCAPH NDC80 NDNF NDST3 NEB NECAB1 NEIL3 NEK2 NETO1 NETO2 NEUROD6 NFIL3 NGFR NHSL3 NICOL1 NKAIN2 NKAIN3 NKD1 NKPD1 NKX1-2 NKX3-2 NLRP12 NMB NMNAT2 NNMT NOCT NOS2 NOTCH3 NOTUM NOVA1 NOX4 NPAS4 NPBWR1 NPFFR2 NPHS1 NPPB NPTX1 NPY1R NPY5R NQO1 NR0B1 NR4A1 NR4A2 NR4A3 NRCAM NRG1 NRG2 NRG3 NRK NRSN1 NRXN1 NT5DC2 NT5M NTF3 NTM NTMT2 NUDT10 NUDT17 NUF2 NUSAP1 NWD2 NXF3 NXPH4 OBSCN OCA2 ODAM OIP5 OIT3 OLFML2A OLFML2B OLFML3 OMG ONECUT3 OPN4 OPRPN OR13C5 OR1F1 OR2B6 OR2I1 OR51B5 OR51E1 OR51E2 OR56A3 OR8G5 ORC1 ORC6 ORM1 OSBP2 OSBPL3 OSR1 OSR2 OTOG OTUB2 OTX1 OXCT1 OXT P2RX2 P2RY12 P2RY13 P3H2 P4HA2 PABPC4L PACSIN1 PADI1 PADI3 PADI4 PAEP PAFAH1B3 PAGE1 PAGE2 PAGE2B PAGE4 PAGE5 PAK3 PAK5 PAMR1 PAPLN PAQR4 PAQR5 PARPBP PBK PBLD PCDH10 PCDH17 PCDH19 PCDH9 PCDHA1 PCDHA11 PCDHA2 PCDHA4 PCDHA6 PCDHA8 PCDHB10 PCDHB11 PCDHB16 PCDHB2 PCDHB7 PCDHB8 PCDHGA1 PCDHGA2 PCDHGA4 PCK1 PCLAF PCNX2 PCP4 PCSK1N PCSK2 PDE1C PDE4C PDE6A PDGFA PDGFRA PDGFRL PDIA2 PDX1 PDZK1IP1 PDZRN4 PEG10 PELI2 PERM1 PF4 PFKP PGC PGLYRP1 PGLYRP2 PHACTR3 PHEX PHGR1 PHLDA1 PHLDA3 PHYHIPL PI15 PI16 PI3 PIF1 PIMREG PITPNM3 PITX1 PITX2 PKD1L2 PKM PKMYT1 PLA2G1B PLA2G2C PLA2G4F PLAC8 PLAG1 PLCB1 PLCH2 PLEKHG4 PLEKHG4B PLEKHN1 PLGLB2 PLIN2 PLK1 PLK3 PLK4 PLK5 PLP1 PLPP2 PLPP4 PLPPR4 PLSCR4 PLVAP PLXDC1 PLXNC1 PM20D1 PMFBP1 PMP2 PNCK PNMA3 PNMA8A PNRC1 PODXL PODXL2 POF1B POLN POLQ POPDC3 POU2AF3 POU3F2 POU5F1 POU6F2 PPBP PPEF1 PPFIA4 PPP1R14D PPP1R16A PPP1R3B PPP2R2C PPP4R3C PRAC2 PRAM1 PRAME PRAMEF11 PRAMEF15 PRAMEF4 PRAMEF7 PRAMEF8 PRAMEF9 PRC1 PRDM12 PRDM7 PRDM9 PRIMA1 PRKAA2 PRKAR2B PRND PRODH PROK2 PROM1 PROM2 PRPH PRR11 PRR18 PRR19 PRR36 PRRG3 PRRT4 PRRX1 PRRX2 PRSS1 PRSS2 PRSS56 PSCA PSORS1C1 PTGES PTGES3L PTGFR PTGIS PTGS2 PTH1R PTH2R PTHLH PTK7 PTP4A3 PTPN14 PTPN5 PTPRN PTTG1 PVALB PVALEF PXDNL PYCR1 PYDC1 PYGB PZP QRFPR RAB11FIP4 RAB25 RAB3B RAB3C RAB3D RAB6B RACGAP1 RAD51 RAD51AP1 RAD54L RAET1E RALYL RANBP3L RASD2 RASGEF1A RASGEF1B RASGRF1 RASGRF2 RASL12 RBBP8NL RBM11 RBM24 RBP2 RBP7 RCAN1 RCL1 RCVRN RD3L RDH16 RDH8 RDM1 RECQL4 REEP2 REG1A REG1B REG3A REN RET RETNLB RETREG1 RFC4 RFLNA RFPL1 RFPL4B RFX6 RFX8 RGMA RGPD4 RGS20 RGS5 RGS9BP RGSL1 RHBDL1 RHBDL3 RHBG RHCG RHO RHOXF2 RHPN1 RIBC2 RIIAD1 RIMS2 RIPOR3 RIPPLY3 RIT2 RMI2 RNASE3 RNASEH2A RND3 RNF103-CHMP3 RNF125 RNF152 RNF157 RNF17 RNF183 RNF212 RNF224 RNFT2 ROBO1 ROS1 RPL10L RPL39L RPRM RPRML RPS6KA6 RPS6KL1 RRM2 RSPH14 RSPO1 RSPO3 RTBDN RTKN2 RTL9 RTN2 RUMY1 RUMY2 RUMY3 RUMY4 RXFP1 RXRG S100A12 S100A3 S100A6 S100A8 S100P SAA1 SAA2 SAA2-SAA4 SAA4 SACK1B SACK1D SACK1E SACK1F SALL2 SAMD5 SAPCD1 SAPCD2 SAXO5 SBK3 SBSPON SCARA5 SCG2 SCGB1D2 SCGB2A1 SCGB3A1 SCGN SCIMP SCIN SCN1A SCN4A SCN4B SCN7A SCRT1 SCUBE1 SCUBE2 SCX SDK2 SDR16C5 SELENOM SELP SEMA3B SEMA4F SEMA5B SEPTIN3 SEPTIN5 SERPINA11 SERPINA12 SERPINB2 SERPINE1 SERPINI1 SEZ6 SEZ6L SEZ6L2 SFN SFRP1 SFRP4 SFRP5 SFTA2 SFTPC SGK1 SGO1 SGO2 SH2D4B SH3RF3 SHBG SHC3 SHC4 SHCBP1 SHISA2 SHISA4 SHISA6 SHISA8 SHISA9 SHISAL1 SHOX2 SI SIGLEC1 SIGLEC11 SIGLEC16 SIGLEC7 SIGLEC8 SIGLEC9 SIM1 SIX1 SIX2 SIX4 SKA1 SKA3 SKAP1 SLC12A1 SLC16A11 SLC16A3 SLC16A9 SLC17A8 SLC22A1 SLC22A10 SLC22A11 SLC22A12 SLC22A15 SLC22A31 SLC22A4 SLC22A6 SLC22A8 SLC25A47 SLC26A6 SLC27A6 SLC28A3 SLC29A4 SLC2A5 SLC30A2 SLC30A3 SLC30A8 SLC34A3 SLC38A2 SLC39A14 SLC39A5 SLC44A5 SLC45A2 SLC45A4 SLC4A1 SLC4A10 SLC4A11 SLC4A3 SLC51B SLC52A3 SLC5A1 SLC5A11 SLC5A7 SLC6A11 SLC6A19 SLC6A2 SLC6A20 SLC6A3 SLC6A7 SLC6A8 SLC6A9 SLC7A10 SLC7A11 SLC7A14 SLC7A4 SLC7A6 SLC9A3 SLC9C2 SLCO1B3 SLCO1C1 SLCO5A1 SLCO6A1 SLITRK2 SLITRK3 SLITRK4 SLITRK6 SLN SLX1B SMC1B SMIM31 SMIM32 SMIM35 SMIM43 SMIM45 SMKR1 SMPD3 SMPX SMYD1 SNAP25 SNCG SNTG1 SNX22 SOCS2 SOCS3 SOHLH1 SOHLH2 SORT1 SOST SOSTDC1 SOWAHA SOX11 SOX2 SP5 SP6 SP8 SPACA1 SPAG6 SPARCL1 SPATA31D1 SPATC1 SPATC1L SPC24 SPC25 SPDL1 SPECC1 SPESP1 SPIC SPINK1 SPINK14 SPINK4 SPINK5 SPMIP1 SPMIP3 SPMIP5 SPMIP9 SPOCD1 SPOCK1 SPP1 SPP2 SPRED3 SPSB4 SQLE SRARP SRD5A2 SRPX SRRM3 SRRM4 SRXN1 SSTR5 SSUH2 SSX1 SSX3 SSX5 ST6GAL2 ST6GALNAC5 ST8SIA6 STAB2 STARD5 STC2 STEAP1B STEAP3 STIL STK39 STMN1 STMND1 STOX1 STRA6 STRA8 STRC STRIP2 STRIT1 STXBP6 SULF1 SULT1C2 SULT2B1 SULT4A1 SUSD4 SYCP1 SYN3 SYNDIG1 SYNGR4 SYP SYT10 SYT14 SYT3 SYT4 SYT5 SYTL5 TAC1 TAC3 TACC3 TACR1 TACSTD2 TAFA5 TAL2 TARBP1 TAS2R60 TBC1D16 TBX20 TBX4 TBXA2R TCEAL2 TCF15 TCF19 TCF21 TCF24 TCHH TCIM TCN1 TDO2 TDRD1 TDRD5 TEAD2 TECRL TEDC2 TEDDM1 TEKT2 TEKT5 TENM3 TERT TESC TESMIN TEX11 TEX19 TEX22 TEX26 TFDP3 TFF2 TFF3 TFPI2 TGIF2LX TGM3 TGM4 TH THBS1 THBS4 THEM5 THY1 TICRR TIGD3 TIGD5 TIMD4 TINAG TK1 TKT TLCD1 TLCD3B TLDC2 TLX1 TLX2 TM4SF19 TM4SF20 TMC2 TMC5 TMC7 TMEM119 TMEM132A TMEM132B TMEM132C TMEM132E TMEM145 TMEM150B TMEM151A TMEM151B TMEM154 TMEM163 TMEM178B TMEM190 TMEM220 TMEM235 TMEM253 TMEM26 TMEM266 TMEM270 TMEM278 TMEM40 TMEM61 TMEM72 TMEM74 TMEM82 TMIGD1 TMIGD3 TMPRSS11D TMPRSS15 TMPRSS4 TNFRSF18 TNFRSF19 TNFRSF4 TNFSF15 TNNC1 TNNI3 TNNT1 TNP1 TNR TNXB TOMM40L TONSL TOP2A TP53I3 TP73 TPBGL TPPP2 TPSG1 TPTE TPX2 TRAIP TRAM1L1 TRAPPC3L TRDN TREML4 TRIB1 TRIM16 TRIM17 TRIM31 TRIM45 TRIM50 TRIM54 TRIM59 TRIM7 TRIM71 TRIP13 TRNP1 TROAP TRPC5OS TRPC6 TRPM3 TRPM5 TRPM8 TRPV6 TSACC TSLP TSPAN5 TSPAN8 TSPEAR TSPO2 TTC36 TTC39A TTC9 TTK TTLL4 TTR TUBA3C TUBA4B TUBB3 TUBB4A TUBE1 TXNRD1 TYMS TYRO3 TYRP1 UBD UBE2C UBE2S UBE2T UBE2U UBL4B UCHL1 UCK2 UCN2 UGT1A10 UGT2B10 UGT2B11 UGT2B7 UGT3A2 UHRF1 ULBP1 ULK4 UNC13A UNC5A UNC5D UPK1A UPK1B UPK3A UROC1 USH1C USH1G UTS2R VASH2 VAX2 VCAN VCX VCX3A VCX3B VGLL1 VIPR1 VLDLR VSIG1 VSIG10L VSIG4 VSX1 VWDE VWF WDHD1 WDR17 WDR38 WDR62 WDR76 WIF1 WNK2 WNK4 WNT2 WNT3A WNT4 WNT7A WNT7B WNT8B XAGE5 XKR3 XKR5 XKRX XRCC2 ZAN ZBED2 ZBTB12 ZCCHC12 ZFP1 ZFP36 ZFP41 ZG16 ZIC2 ZIC4 ZIC5 ZNF208 ZNF257 ZNF296 ZNF300 ZNF385D ZNF492 ZNF517 ZNF534 ZNF536 ZNF541 ZNF556 ZNF560 ZNF607 ZNF648 ZNF675 ZNF676 ZNF681 ZNF695 ZNF703 ZNF716 ZNF723 ZNF724 ZNF727 ZNF728 ZNF729 ZNF730 ZNF735 ZNF738 ZNF775 ZNF883 ZNF98 ZNF99 ZP3 ZPBP ZSCAN10 ZSCAN31 ZSWIM5 ZWINT
